Paper: PMC12500787
Gene lists read by software from the paper's tables and supplementary files (Rummagene). Names were converted to human gene symbols, whatever the organism studied; row order is not kept.

Column: 406_2024_1873_MOESM1_ESM.xlsx-SupplementaryTable1_SNP-Unnamed_7
Genes (764): ARHGAP27, C4orf51, NICN1, TLCD3B, KCTD13, DNAH1, NPAS3, SEMA3F, ADK, TNRC6B, GRM3, POU2F2, ARFIP1, MDGA1, ZDHHC5, PSMG1, SORCS3, NYAP2, TSPAN14, BCL11A, SLC6A9, DYNLT2, IP6K2, USP49, SIRT1, HFE, MAD1L1, ZNF536, HIVEP1, CYP2D7, PRLR, INA, NADK2, CREB3L4, CAPN15, S100PBP, CPN1, KAT8, GRIP1, DYDC1, WBP1L, RIF1, CRIP3, TOMM40, TMEM170B, GABBR1, PLPPR5, IPO9, RBFOX1, ITIH3, RIMS4, H2BC14, ENOX1, MED24, RNF40, MGAM, RNASEL, KSR2, FBXL3, TBX19, SLC44A5, TTC12, PPM1L, SYPL2, DPYD, SKAP1, YWHAB, ABCB11, LMTK1, ADGRV1, XPNPEP3, VPS41, SP4, HABP4, LRBA, LINGO1, DOC2A, PRDM11, FBXO31, PSME4, CTNNA3, TLR9, PAFAH1B1, FBXW4, RABEPK, OR1J2, TMTC4, IMPDH2, DENND1A, KCNMB4, ASCC3, CHADL, MSRA, MYO10, NT5C2, ADAMTS6, H4C7, H2AC7, ITIH1, H3C12, CAMTA1, RASA1, MEIS1, C8B, FGF8, GLIS3, RGL1, TRAIP, TMEM106B, GNL3, UQCC5, PLEKHA1, INO80D, GPM6A, ZBTB18, CACNG6, EXOC4, H1-5, PLCL1, CHCHD3, ZC3H7B, GPR26, DPP4, ZCCHC2, MEIS2, PDE1C, SNTB1, SGCZ, DNMT3A, NRSN2, POLR3G, GRM8, BPTF, MAP2K5, HMGN4, MAP3K7, RSPH14, NDST4, ZSWIM8, RAB11FIP3, IPCEF1, CELF1, UGGT2, CDKAL1, PFDN5, PRKD1, RAB27B, H1-3, GTF3C1, COL8A1, WBP2NL, GPR15, ZSCAN12, DNAH17, EIF2AK4, SEMA6D, USP4, OGA, NISCH, CYP17A1, UBXN4, FOXL2NB, NUDCD2, SH3BP2, ANKS1B, HEXIM1, SLC24A2, MAPK3, RELN, H3C4, NRXN3, ADAMTS10, BEND4, SPSB1, UST, TWF2, METRN, TSNARE1, HS6ST3, BTBD16, COMMD10, PCSK2, PRKCA, CACNA1E, DNPH1, CETN3, DAG1, LRFN5, THSD7B, RBCK1, HMMR, HIVEP3, MSRB3, NEK6, SLC22A7, NEDD4, CSMD1, CLIC1, P4HTM, CDK14, ARPP21, ITCH, LIN28B, APEH, POFUT1, SOX11, CALCOCO2, VKORC1, ARB2A, STXBP6, SETBP1, MYBPHL, ZNF184, IHO1, BICC1, BORCS7, RYBP, ZNF668, SYNGAP1, DUSP11, RAB11FIP5, ZNF549, FURIN, RFPL4A, GALNT17, ABT1, INO80E, AP3M1, APOE, PITPNC1, DYDC2, KIAA0825, ZNF391, TLE3, BLOC1S3, POU5F2, SFMBT1, KHDRBS2, FAM120A, H2BC9, PEF1, LYPD6, CHUK, MAPK1, MECOM, ANAPC4, PKHD1, ANK3, SETD1A, LMOD1, PHACTR1, WDR90, GRB10, FOXG1, NPIPB8, RXFP3, CWF19L1, YWHAZ, SUCLA2, FCHO1, RAI14, RFT1, CNTNAP5, DNAJC12, BTN2A2, TPRKB, SEMA3D, KHDRBS3, ARHGAP15, SOX6, HIRIP3, RBX1, H2AC12, ATAD2B, GNG7, PRXL2A, CTBP2, NUDT15, LDB1, PHKG2, EIF4G3, AMACR, TNFSF4, RGS16, MCM6, KMT2E, GPR75-ASB3, TAOK2, STIMATE-MUSTN1, ZNF646, ESR1, STAMBP, QRICH1, TMEM219, ATRNL1, GNAO1, POLL, MAST4, MYADM, LAMB2, SLC25A20, RMP64, MRPL28, H2AC17, LRP1B, NR2F1, NRXN1, ST3GAL3, LINGO2, KCNJ3, ARSB, WFIKKN1, ADGRL2, RGS17, GABRG2, DAB1, CRTC2, KAT6B, SS18L1, L3MBTL2, AMT, PTK7, ERLIN1, PHACTR2, SRPK2, FBXL19, DLGAP2, RAB29, DCAF5, ZDHHC13, NAB2, H4C11, COL16A1, PATJ, CCDC24, ITIH4, NPM3, MUSTN1, TMEM116, RARRES1, HPS6, NSF, MDGA2, TMCO4, SRF, HTRA1, PAK5, CLASRP, ACSS3, APOC1, DARS1, KCNH5, CBFA2T3, DIPK2A, TOX3, NECTIN2, PMFBP1, VSNL1, ATP6V0E1, OAT, CUX2, H3C10, WNT3, SIM1, YLPM1, SMAD5, ZNF629, LHX2, CAMKMT, PIEZO2, FES, ZNF530, RPS2, TBC1D5, UGCG, ELAVL2, DMD, H2AC13, KLRG1, SLC25A17, H4C9, PROX1, H2AC16, AK5, STAG1, ARAP2, SLC4A10, DPP6, SLC39A8, PRR7, KATNIP, ROBO2, DALRD3, SNRPA, MAT2B, FAM216A, GLYCTK, STK24, RNF123, SIPA1L1, DCBLD2, ZDHHC3, NAV1, GRIN2A, PTPRD, TMX2, PDZD8, NDST3, COMTD1, PCNT, FGF12, PREX1, ARMS2, YPEL3, GRID2, WDR82, PDILT, MFHAS1, PPP4C, MAP1LC3B, CTF1, PTPRK, ASPSCR1, HSF5, H4C3, WDR64, RNF103-CHMP3, HERC4, CRIM1, EDN1, DNAH2, CXCR4, PM20D1, ARFGEF2, DHRS9, VRK1, CADM2, BANK1, DNAJC3, GABRA1, GPN3, STK3, SHISA9, MMADHC, ZNF197, CFAP119, JHY, CRHR1, ERMARD, ARMH3, H2BC13, LCT, H2AC11, BCKDK, RANGAP1, H4C12, GLT8D1, OLFM2, BIRC6, ORAI3, TCF20, PKD2L1, FAAP100, GLI3, RXRG, RPEL1, TET2, PHF7, ANKRD31, PTCHD1, NOS1, LOXHD1, MBD5, MEF2C, VRK2, H4C8, PRSS8, PHF2, ANKK1, ZCCHC14, DRAM1, ANO10, JMJD1C, MCM5, KCNAB2, NAT8, SLC68A1, SCFD1, XPO5, KANSL1, BSN, CACNA1C, PLCL2, AKAIN1, ZNF503, CNNM2, SSBP2, CLMN, RABGAP1L, SNX7, EGLN3, CACNG2, ARL14EP, LYSMD3, SLC22A23, AGBL4, XPO1, TTBK1, NOL4, PDE10A, TLE1, H4C13, ALDOA, KRTAP13-3, DENND1B, SERTM1, ZNF660, CA10, NRG1, ANKRD10, FOXP4, SLC27A1, CLDND1, CHRM3, PABPC1L, ARIH2, SNRK, H3C7, ST13, ADARB1, PRMT3, SLC6A5, ANKFY1, H2BC17, BCL7C, ADAMTS17, EGR1, ADGRL4, BUD13, C13orf42, TCF4, NFIC, CHMP3, RNF151, AXDND1, BTN3A3, ASXL1, PRSS36, AP2B1, ZNF492, LSAMP, BTN3A2, RFXAP, UTP20, PLXNA4, SLC6A3, INHBA, GTPBP8, CACNA1H, FSHB, CCNH, DRD2, ARID2, NOL4L, HCRTR1, TRAPPC6A, NR4A1, TANC2, BCL11B, H2AC15, PPM1M, ATG101, MON2, LDLRAD4, ALMS1, GPX1, NSD1, ASB3, WDR6, H2AC14, SPATA2, PRSS16, VCL, C1QTNF3, BLOC1S2, IL11, PIEZO1, FIMP1, ZBTB16, MCRIP2, RPA1, NCAM1, IPO13, NCKIPSD, BAP1, HDAC4, FZD8, PHF20L1, PPM1H, H2BC12, PRSS53, PLCH1, PDXK, TMEM132C, KRTAP13-1, PDE4B, AS3MT, CRYBG3, FCGBP, BRWD1, RBPJ, SMOC2, DDIT4L, MCHR1, ABCC2, PPP1CC, LRRC37A, NEGR1, AVL9, CCDC178, OR2B2, RHOA, STX1B, STAB1, PRF1, GDPD3, SLC39A1, DGKG, DLC1, H2AC8, TM9SF4, PBRM1, TCTA, SPCS1, DDI2, CNTN5, TMEM161B, VDAC2, NAALADL2, SMYD4, GPC6, CALN1, SEMA3G, PLAGL2, PTCH1, CUL9, BAK1, MFSD6, SMG6, METTL2B, BTRC, NT5DC2, RORA, MTRF1L, SPPL2C, H4C4, TBX6, NFAM1, NUCKS1, TIGD4, NCEH1, EP300, MTNR1B, STAU1, BAIAP2, IGSF9B, PDIA2, H4C6, ID4, PLEKHM1, FOXP2, STON1-GTF2A1L, MCC, CAB39L, KCNJ12, KCNIP2, DLEU7, MAGI2, ERBB4, OSBPL10, SEC11C, CYP7B1, MLLT10, SNAP91, NDUFB10, DCC, TFAP2B, FTO, NDUFAF3, LENG1, NR4A2, ARL17B, SAMD5, TRMT9B, LUC7L, ZFHX3, AUTS2, GADD45G, ITGA11, CFAP74, EVPL, PRG3, CHCHD1, TGM4, TAOK3, SNCA, MUC5B, NCOA5, BMAL1, SOX13, SLC8A3, MBLAC2, MST1, STIMATE, MYO1H, H2BC15, H3C6, ENAH, TRPS1, FAM234A, MAPT, RCN1, CSE1L, ALAS1, ABHD5, CCSER1, NEK4, STH, RBM6, C2orf78, H4C5, STX4, H2BC11, EPHB1, CELF4, GIN1, ADCY6, EXD3, UBE2E1, NLGN1, SLC41A1, KCNIP4, SEC24C, H3C8, AREL1, SHISA4, CTTNBP2, SAMD8, USP19, DPCD, STT3B, FOXL2, HIBADH, SLIT3, GALNT18, PRKAR2A, FBXL13, GATAD2B, ZNF782, DUSP29, ZNF730, SIL1, H3C11, SOX5

Column: 406_2024_1873_MOESM1_ESM.xlsx-SupplementaryTable2_genelevel-Unnamed_6
Genes (1380): CIART, PPARD, ATP5MF-PTCD1, TMX2, HSPA5, GNAT1, INPP5E, CCDC134, FRS3, SYBU, FDFT1, SULT1A2, GABRB1, NEIL2, KLHL30, NTRK2, MAT1A, FNBP4, GRIN2A, PTCD1, RNF40, YWHAB, PLEKHA1, SDK1, CTC1, PXN, KLRG1, SIPA1L1, SMG7, IFT140, YLPM1, ZNF165, TMEM108, TXNL4B, SBF2, GRM3, ARMS2, NEK9, BOLL, LACTB2, AS3MT, LMTK1, PRR14, TRIM38, PER3, DNAH11, MAP1LC3A, MYBPC3, HIC1, UBE2E1, RGS16, KLF11, NMUR2, SCN8A, FBXO21, USP49, AP2B1, NRXN1, CMTR2, AFTPH, CYRIB, HARS1, ZNF35, PRPF6, NR1H3, NOL4, CPD, TLCD4-RWDD3, RP1L1, SLC25A28, ISL1, NDST3, PMM1, SELENOH, TMEM52, CLUH, GABBR1, GRK6, USP35, KCNJ3, MKI67, EIF2B2, DNAJB7, DNPH1, NR4A3, CYB561, GALNTL6, CTBP2, NR2F1, MUSTN1, PAX5, YARS1, GNB1, SCAF11, KCNT2, LINGO1, DCAF5, ZC3H7B, TUFM, BRD3, SPI1, MSRB3, PCDHB13, MYO1H, FHIT, GSDMA, PTGER3, SLC25A40, ACACB, BRINP3, RNF103-CHMP3, A2M, PHC1, DEFB134, TOX3, IPO11, C2orf78, KBTBD4, PGAP6, TLK2, TTC12, PSMC3, BAIAP2, MRC2, TIPIN, ROBO2, ZIC4, ZKSCAN8, NHSL3, ARFGEF2, NARS2, TAOK2, SRGAP1, ZNF184, ZNRF4, TLCD4, KIRREL3, L1TD1, MBD5, KCNIP2, CRAMP1, CKAP5, BTN3A3, H2BC14, TBC1D5, GPHA2, ZPBP2, RNF103, FKBP1B, PAX8, C17orf58, CBFA2T3, DAG1, C12orf57, SOX5, PLCL2, NCR3, PKP4, SGCD, AIRE, GATAD2B, HSPA1L, SOX2, RARRES1, GALNT2, SLCO3A1, WDR12, HARBI1, ADGRB1, POU2F2, EMX2, DDI2, DCTN3, AXDND1, MLH3, PCBP4, LRP4, SATB2, GRM5, MCCD1, ATF6B, MTCH2, CNPPD1, H1-5, CRB1, CLP1, CRTC2, GPC6, NEFL, SMC1B, DIS3L, FTO, OR9A2, SEC11C, CYP2W1, DET1, CSNK1G1, ELAVL2, DESI1, TAOK3, CERS5, CFHR3, C8orf88, NINL, GNAI3, TRAPPC2L, ASXL3, KIAA0825, ATP6V1E2, ACVR2A, ZBTB22, TRAIP, FARP1, BUD13, PPFIBP1, KCTD10, KPNB1, SLC27A5, MBNL2, SSBP2, LZTS3, MDGA1, ZCCHC2, MED4, DRD2, MPV17, TMEM170B, METTL16, SLC35F5, GFM1, FNIP2, HFE, SLC25A12, WSB2, DCAF4, CUX1, GATAD2A, SEMA3F, PRSS16, PRSS12, NDUFAF8, FOXP2, RHOA, KATNIP, PNMA8B, KHK, RANGAP1, PER2, MCM6, SLC7A11, MANSC4, PPP6C, TYR, SOX6, CRYZ, USP34, BAIAP2L1, LSMEM2, MYLK2, HSPE1-MOB4, AK5, BIN3, PSMG1, COPZ2, TAFA5, ABCC2, TOMM6, MAGI1, HOXB7, RPRD2, FCF1, BSN, POU1F1, SH2D4B, SLC6A3, NDUFS3, PHF5A, PLCG1, TMEM161B, ZNF502, NMRK1, ARID2, L3MBTL2, FURIN, SLC35G2, PDZD8, RPL15, ETV4, FBXO32, LXN, FBXO5, JMJD1C, GSK3A, TMPRSS5, ARL17B, SIM1, SLC7A8, TAFA1, SPATS2, FBXO31, CHMP7, FBXL17, UNG, PPM1B, MCHR1, FAM216A, NRP2, GOSR1, RAB11FIP5, CPLX2, ARTN, TSPAN14, RAB5C, HEXIM1, TRIM9, EP300, NAGA, LMNB2, GNL3, DDC, ESR1, ZSCAN9, ARL4C, FBXL3, HYAL3, GBF1, COL12A1, DYNLRB1, SLC39A1, NOVA2, FIGNL1, TWSG1, CIAO2A, ASIP, LONRF1, CUL9, XKR9, VAMP3, MED9, CALN1, NEK6, TRIM13, HIF3A, AKAIN1, KIAA1143, PLCB1, DGKG, TNXB, PAX4, UBOX5, KSR2, LRRC53, CACNA1H, ERBB4, LRRC37A2, POLR3H, RPTOR, AGBL1, EPN2, TBX6, TIMM10, CEP120, SIRT1, SLC25A17, ERI3, ECM1, PCCB, ASNS, DSC2, FMNL1, SOX12, ATE1, RFTN2, CEP63, KHDRBS2, ORAI3, ZNF821, BTN3A2, SLC8A1, NOTO, SLC24A2, MAST2, LST1, CELF1, TARS2, CLN5, CELF2, TPRKB, GLYCTK, ITIH3, CNOT4, MAPK1, TAOK1, UBXN4, PPIA, ITPR3, VWA7, THADA, ACP2, PMFBP1, PTPRJ, SKAP1, STX1B, PM20D1, NCK1, SEMA3G, YPEL3, GABRA6, ASB3, ARL17A, NOTCH4, SRF, NEK7, LRRTM1, MYH7B, DHODH, DHX8, PRSS8, PFDN1, TTC36, NCOA5, STAU1, PRXL2A, ALKBH4, CTSB, EYS, INO80E, OGA, CACNA2D2, POLR2J2, CHN1, ACO2, XRCC1, WNK2, DALRD3, MAP1S, AUTS2, RGS17, CD68, DDR1, PLTP, BCL11B, CENPW, BCL11A, RPH3A, RAB29, IHO1, DDAH2, SNAP91, NISCH, ARB2A, BBX, MRPS21, BDNF, TAL1, PPM1L, LPXN, RASSF1, PRR7, ZMYND10, ZBTB16, SYNGR1, MTMR9, BEND4, GPC5, WDR55, CNTN5, ALAS1, H2BC1, GNAT2, CNTNAP4, BRPF3, BEGAIN, LAMA2, GPR19, EXT1, ZSCAN31, TRAF3, RPS6KL1, CNEP1R1, AMT, H2BC12, REEP3, AGBL4, CLN3, ERAL1, YPEL4, H2AC17, PCDH15, GMPPB, IER5L, PTPRD, AGBL2, PRICKLE1, H4C3, P4HTM, ZNF337, PSORS1C1, EIF4G1, MACIR, ADGRG5, SCAI, ACSS2, GBE1, TPH1, ARHGAP27, TMEM219, TMEM106B, PRKCSH, PBXIP1, M6PR, ILF3, CACNA1E, FNDC5, MSL2, CREB3L4, SYPL2, MYBPHL, PER1, KLHDC8B, ALG12, ESRRG, ZC2HC1C, RAB27B, CELA2B, DUSP11, PRRC2A, MAPKAP1, PIGU, MTMR3, ZFP91, GTF2H4, NEBL, TANC2, YTHDC1, TCF4, TCF20, RNASEL, HLA-G, CACYBP, ZFP57, B9D1, OTX2, EPHA5, SGCZ, TNRC6B, SHOX2, FCHSD2, RSRC1, COQ10B, DAZL, PHF7, ASB1, AMIGO3, PRAMEF11, MFHAS1, UBA7, NMB, DPYSL5, CCDC92, ACBD4, BHLHA15, RASA4B, ADAMTS5, PFKFB2, SIRAL2, PCSK2, LRWD1, PRPF3, IST1, FIMP1, PRICKLE4, TMEM214, DPP4, NMD3, ZCCHC14, BTBD10, DIPK1A, LSAMP, DNMBP, TEF, ATOSA, TET1, MMP24, TMEM247, ITIH1, FGF14, MMS22L, ATP8A1, GPR37, ISCA2, CAMTA1, UBE3B, STIMATE-MUSTN1, NRBF2, H3C10, PPP4C, ILKAP, R3HDM1, WHR1, PHACTR1, MAPK3, H2AC16, GRIK5, H3C2, EMILIN1, NPAS3, MALRD1, PRNP, GPANK1, KCNRG, CDK3, H4C13, CNTNAP5, XRCC6, ZSCAN23, SPMIP2, MKS1, CERS3, SNX1, CAMKV, ZNF668, PCDHA1, C1QL1, SCAF8, DTD1, IFT54, BMAL1, TRPC7, ZDHHC3, SERTAD4, OST4, BTN3A1, ATP5MK, THRA, RTN4RL1, SUFU, PREPL, POU3F2, DMXL2, MEPCE, QRICH1, SORT1, GRIK3, KLF7, DRC11, FES, IGSF9B, ZNF529, PCDHA2, SH2B1, STK17A, WDR73, ORMDL3, CNNM2, TMEM163, TMEM115, FHIP1A, RNF182, KANSL1, ONECUT2, GADD45G, CDH2, TAT, XKR6, GPM6A, MFSD2B, ANKFY1, ACYP1, KCNQ5, NR1D1, ZCCHC7, RASL10B, FCHO1, PIP4P2, TFAP2B, EFHC1, STIMATE, DNAJC16, ZNF689, TMEM33, PXMP4, ZFAND2B, NADK, PALM, ZNF804A, FKBP9, NOVA1, COMMD10, STOML1, OR9Q1, GSDMB, GLIS3, NPRL2, FBXL4, PAM, SLC38A2, H2AC14, C1QTNF7, H2BC13, GAPVD1, CELSR2, TLR4, UBE2L6, AGPAT4, FASTKD5, MRM2, RNF4, TMIGD1, TMTC4, GHRL, DOT1L, FBXW4, NAB2, DCC, ADGRL4, STK4, RC3H1, BORCS7, PHF14, IQCF1, SPAST, NECAB1, ZNF23, DNAH1, FAM120AOS, TP53INP2, C1QTNF4, SKOR1, GNAI2, MACROD2, CCDC24, TSNARE1, CHCHD3, COX7B2, ZBED4, GALNT16, ATRN, SNAPC5, BEND7, PLCL1, IMPDH2, MAD1L1, NCAM1, CACNG2, SYT3, DBN1, SEC11A, VRK2, PSMA5, MYO9A, ORAI2, CORO1A, CTF1, KDM3A, ZNF592, SEMA3D, C3orf18, STAB1, LCT, MYO18A, TRIM27, UBXN2A, STARD4, ICA1L, SLC18A2, LMTK2, MAST4, INKA1, SUSD4, H4C12, CCDC102A, GPR75-ASB3, HYAL1, MRPS14, PHF2, GTF3C1, HEMK1, FOXP1, IPO9, CC2D2A, AREL1, STAG1, DNMT3A, TMEM116, RPAIN, ADAMTSL3, CPLX1, KCNJ12, MAPRE3, CD40, URI1, PITPNC1, TOB2, TTBK1, H2AZ2, APOBR, PDLIM2, HDAC9, CCDC54, TENM2, GRIK2, PTCH1, DDB2, HNRNPK, TAB1, VAC14, WDR6, PACS1, CALU, CENPM, ENTPD7, UQCC5, NSF, TNFSF13, PDE1C, HCRTR1, ZNF341, GABRA1, CRY1, FN1, XPNPEP3, BRWD1, KLHL42, HEXIM2, RABEP1, MADD, FAT3, HNRNPD, H3C12, PGBD1, ZNF549, NOS1, APOC1, MED24, PPP2R5B, NICN1, ADRB2, ZNF609, SYT13, ARL3, DARS1, H4C8, PEBP1, KCNAB2, AJAP1, DENND1A, VARS1, RABEPK, NPEPPS, VSIG10, GATB, SLC26A5, CFB, ZNF536, SH3BP2, CSF3, FIGN, PKM, CYP21A2, ELAVL4, SAMD3, PPP2R3A, ROBO1, REEP1, WBP2NL, ENTR1, PBRM1, SHISA9, BRI3, PARK7, TET2, TRIM31, CYB561D1, TWF2, HLA-DRA, PLEKHM1, FAM185A, SORCS3, CAMKMT, RASGEF1C, SFMBT1, ITIH4, H4C9, PGF, ME1, PAG1, NUP88, FBXL5, RASD1, C2, PEF1, RPUSD3, ZBTB45, HSD3B7, ALMS1, TNKS, CSE1L, NUP210L, EFCAB5, GNAO1, BCKDK, WBP1L, ARHGAP15, ZBTB37, TRAM2, LTB, KAT8, MED27, GIN1, PTPMT1, PRAG1, RBFOX1, SLC3A1, PSME4, ZBTB12, LCN2, ANKS1B, PRSS36, PACSIN3, VPREB1, SAMD5, PTHLH, PFAS, CA14, EIF4G3, ST3GAL5, DPYD, H4C7, SMAD5, LARP7, ZNF638, FANCL, CDK10, TSPAN5, ITGA2B, LMOD1, MPPED2, SLC7A6, SPCS1, RFC5, HPR, ITGAX, CBX5, SYT16, ARPP21, GOSR2, AMIGO1, SPPL2C, ZKSCAN4, DENND1B, USP19, HP1BP3, LTBP2, NOTCH3, RNF170, PPIP5K2, NEGR1, FAM228A, ALG10B, CREB3L1, FIBIN, MON1A, IMMT, GRB10, SNAI3, RNF166, TECPR1, SHB, SREBF2, POC5, SLC68A1, FOXP4, ATP2A1, ANKRD30A, CYS1, KRTAP15-1, DENND4B, GPT, GCC1, NEK4, RABGAP1L, TPX2, NMNAT2, STX4, SOCS5, EHMT2, NEMP2, BLK, RBX1, CYSTM1, OR11A1, ZGRF1, PLN, MEIS1, ERC2, RERE, ERI1, TP53I3, MEI1, MAPK8IP3, FAM180B, DYDC2, INSYN2B, SETD1A, AGO2, REP15, RASA4, GPX1, PCLAF, POU5F2, LIN28B, EIF2AK4, LINGO2, AQR, NSRP1, SUDS3, KCNIP4, FAM227A, TRHR, SAPCD1, SLC43A3, FMNL2, PLEKHM2, SLC39A13, H3C6, LRP1B, CTTNBP2, FBXL13, PMPCA, NYAP2, SLC30A9, ACTN1, H1-2, MKRN1, HOXB1, PTBP2, NUCKS1, TM9SF4, PRKD1, CHAC2, SLC6A4, WNT3, SLC35H1, CACNA1I, FAM228B, SPATA32, H2AC1, KCTD13, ALK, UNC5D, HNRNPC, KCNC3, H4C11, PKHD1, H3C11, MMAB, HP, SCG3, IGF2BP1, RIMS4, ENAH, ST8SIA1, CXXC1, MSANTD4, HOXB2, BCL2L1, CTNNA2, LRFN5, ATXN1L, NOSIP, PTPA, BTRC, PCDH9, IP6K1, MSRA, HERC4, ASPHD1, DRAM1, AIF1, NAV1, PLGLB1, COL16A1, TLX1, ARMH3, MTNR1B, CTNND1, DDX39B, H2BC15, DLGAP2, MRTFA, NRXN3, METTL14, IPO13, ZNF800, TMEM204, TYW5, ANKK1, SNU13, HCRTR2, TPBG, PDZRN4, ZNF646, PTK7, STK24, LRRTM4, PARP6, F2, CYB561D2, ARHGAP1, DLST, PRLR, LEMD2, CA10, NCF2, CYP7B1, RAPSN, CPN1, H2BC17, AMIGO2, RBM6, DAB1, VPS41, CTU2, KIFC1, HTR4, UBXN7, PROX2, SMDT1, H2BC5, CELF4, MED19, NT5DC2, PRSS35, ANP32E, STEAP3, PDE1A, TBC1D31, HS3ST5, GSS, PAFAH1B1, HMGN1, CTDP1, MAP1A, SNTG1, COMT, NPM3, MEIS2, HARS2, CHMP3, HES3, FLOT2, NAT8, NT5C2, P2RX3, SGF29, MGAT3, PIEZO1, PDS5A, PCLO, GIP, BTN2A1, VKORC1, NTM, CRHR1, APOE, HIVEP1, TRIM25, PHACTR2, PSD4, SLC4A8, TRPS1, CALML6, EVPL, STH, SLC44A5, SIL1, RNF123, EXOC4, FRRS1, PAX6, ADGRL2, PATJ, CYP2D6, FOXN4, ATAD2B, SPRYD7, AURKB, MRPS35, PSG11, ALG10, WDCP, CNTNAP2, MLLT10, HSPA1A, SREBF1, SLC41A1, FOXO3, POU6F2, FSCN2, TFEC, PTPRG, NCOA6, EIF4E3, ACTR1A, DPCD, ORC4, SAXO2, GGT7, H1-6, SEMA6D, CPNE8, NFKB2, GRIA4, BLOC1S2, MARS2, CDHR4, FAM120A, LRRC7, CGREF1, IL20RB, PRKCA, LRMDA, CFAP119, GPR61, ARIH2, LSM2, CYP17A1, ATXN7L2, ARFGAP2, CDH7, EPHB1, OLFM2, SFTA2, PRKAR2A, SERPING1, H1-4, EMB, HTR6, AGBL5, ZNF446, ZNF789, TRPC4AP, ALDOA, CIMIP7, CCDC71, SLC17A3, ANKRD45, SLC35G5, SP4, HCN1, TCTA, DOLPP1, ELFN1, FAM167A, GALNT10, H2AC6, PSD, CRADD, ASXL1, SMTNL1, SSH2, NEDD4, APEH, BAG6, ST18, DIPK2A, EDEM2, GALNS, CLDN23, B3GLCT, PDE4B, MST1, MAP2K5, FBXL19, ARHGEF15, MAPT, SFXN2, MAP3K19, POGZ, BARD1, CSDC2, IKZF1, MMRN1, OR4K2, CCR6, SND1, SKIC2, HS6ST3, PSMC2, MOB4, GLT8D1, CXXC4, TLCD3B, TMED6, CADM2, MAP1LC3B, C3orf62, MLF1, DARS2, CARD9, IP6K2, WDR82, SNCA, RCN1, PARD3B, MYCBP2, ASCC3, ERLEC1, SHISA4, NCKIPSD, CD8A, MSH5, SMYD5, ZDHHC5, RGS6, SPTSSB, ZKSCAN3, EGR2, COX14, TOMM40, UTS2, GRM8, GAB2, H2AC15, PMPCB, RBM5, USP4, KLHL29, SLC17A4, PABPN1L, PARD3, UGP2, CNBD1, STT3B, KIF3B, NANP, CSTPP1, MST1R, OR5B2, C1orf54, THSD7B, C2orf69, SAAL1, WIPF2, GPSM3, LRRC37A, MICB, FBXW9, MVK, EXD2, DOC2A, HLA-B, MEF2C, CSNK2B, SERPINC1, ZSCAN16, SACK1B, CCT7, IFRD2, DYDC1, S100PBP, ZNF391, H2AC13, DNAJC2, PRSS53, EPC2, ANKRD10, PPM1M, ZIC1, SLC44A4, GDI2, PSMD3, ITCH, TLR9, ERFE, CAB39L, SLC12A5, NUP160, CHADL
